Paper: PMC8523394
Gene lists read by software from the paper's tables and supplementary files (Rummagene). Names were converted to human gene symbols, whatever the organism studied; row order is not kept.

Column: 414_2021_Article_2645.nxml--Gene
Caption: least two selection methods. Among them, besides well-known literature predictors, was the novel marker rs225**3**  The most important SNP variants selected in > 50 out of 100 data splits, by at least two of variables selection methods for regression modelsOLFM3SLC45A2ARFIP2HERC2OCA2MC1RDEF8
Genes (7): SLC45A2, ARFIP2, HERC2, MC1R, OCA2, DEF8, OLFM3

Column: 414_2021_2645_MOESM1_ESM.docx-0-Gene
Caption: correlated with pigmentation in general, were selected for further statistical analyses (Supplementary Information; Table **S4**)  Supplementary file1 (DOCX 54.2 KB)
Genes (11): KCNJ6, OCA2, RRM1, DOCK1, BAIAP2L2, KCNE4, HERC2, MYO7B, WT1, SMOC2, RBFOX1

Column: 414_2021_2645_MOESM1_ESM.docx-1-Gene
Caption: correlated with pigmentation in general, were selected for further statistical analyses (Supplementary Information; Table **S4**)  Supplementary file1 (DOCX 54.2 KB)
Genes (16): MOB3A, ALDH3A2, ARFIP2, RBPJ, SACM1L, VPS8, TNS1, FBLN1, ACTN2, HID1, DIPK2B, SLC34A1, SLC24A4, DGKH, ARAF, GSPT1

Column: 414_2021_2645_MOESM1_ESM.docx-3-Gene
Caption: correlated with pigmentation in general, were selected for further statistical analyses (Supplementary Information; Table **S4**)  Supplementary file1 (DOCX 54.2 KB)
Genes (36): TPCN2, NCOA6, VASH2, ANXA10, ASIP, ANKRD11, TYR, HERC2, SLC24A4, OLFM3, SNX13, DEF8, NPLOC4, SLC45A2, ZNF804B, IFT54, SLC24A5, TYRP1, LYST, RALY, SPNS2, GRM5, EDNRB, DPEP1, BNC2, IRF4, EXOC2, FANCA, SEMA3A, KITLG, DCT, OCA2, APBA2, MC1R, HERC1, MYH7B
